Paper: PMC11576467 (part 2 of 3)
Gene lists read by software from the paper's tables and supplementary files (Rummagene). Names were converted to human gene symbols, whatever the organism studied; row order is not kept.

Column: DataSheet1.xlsx-Table_S2-Unnamed_3
Genes (1037): GATA1, UBE2H, THRAP3, ACKR3, ARID2, NCOA3, RPL38, MAPKAP1, VOPP1, BCL3, TAB2, CUL4A, PLSCR1, CITED1, RFC1, EFEMP1, KRT1, POT1, RBM39, STAT3, AHCY, CRMP1, TANK, TRA2B, PSMA5, GTF2H1, PTPA, VDR, CLTC, UGDH, RPS8, SSNA1, TRIM8, SMAD2, COMMD4, MBD3, FUS, SMPD3, SQSTM1, HDAC6, DDX1, FLG, CDYL, RGS14, STUB1, BIRC3, IKZF3, NKRF, BRMS1, MVD, PBRM1, HSP90AB1, UNC5CL, WDR5, UTP14A, NHERF1, VKORC1, CHFR, GATA3, SETDB1, UBC, RXRA, NR1H2, PBX2, SRSF10, BIRC2, KRT8, EEF2, ALB, RUVBL2, CALM1, ARID1A, HMGB2, SMARCA4, IL17A, CAV1, NONO, UBE2D4, ANXA3, MAD2L1BP, HMGA1, UBE2E2, DUT, IRS4, LYZ, XPNPEP3, NEUROD1, LDHA, SERPINB9, CREBBP, RNF38, MDM2, DPF2, GNAL, GRB14, LMNB1, C1QBP, RBL1, KHDRBS1, KHSRP, PARP1, LY96, CAPNS1, CASK, KPNA1, NFKB1, NFKBIA, CEACAM3, PRMT1, GAPDH, ERCC6, CIITA, SHARPIN, DDX46, CAPZA1, SMAD1, BMI1, IL34, POU6F1, KDM6A, GEMIN2, CEBPB, BSG, SMARCD2, HSPA8, TRIM46, FHL1, RNF8, TNFRSF1A, ATF4, CARD8, ACTG1, TNIP1, TRPA1, UBE2A, MAP3K3, RNPS1, XIAP, PHB1, UBE2E1, ASB3, ACAP1, IFI16, HSPB1, TAF10, BRWD1, RABAC1, CALM3, TRA2A, GLUL, NLRC4, TRAF1, CDK1, ATP2A2, ATG16L1, IFNGR1, DVL3, TNFSF9, MYH9, CBX1, FIS1, IPO7, HAX1, IFNL3, TBK1, RBPJ, RNF11, EMC2, IRF1, HACD3, SULT1E1, VIM, PLD3, ATXN10, MYO6, PDHA2, RELA, CEBPA, RPL23, TCP1, SPTBN1, HNRNPA1, PBX1, CARM1, AR, CBX5, ADD1, MAML1, BBS12, BRD7, CCNE1, EGR1, SLC1A3, CBX3, CHUK, MSN, DCHS2, MTPN, TIMM50, KLF1, MPHOSPH6, BBS10, SRSF7, SPHK1, PHB2, CLU, CHMP5, YWHAZ, H3-3A, MAD2L1, OAS2, A2M, INTS3, AAMP, TRAF4, XPO5, RBCK1, PRKDC, NR2C1, MPO, MSH6, TSLP, CRCT1, TWF2, ATP2A1, SSBP2, ACTB, NPM1, RPS6KA5, SYVN1, PAX7, NME7, RPS3, NSD3, MLKL, CEP72, C3, LUC7L3, HSPA1L, TAGLN, UBE2D3, TNFRSF9, BANP, SPTA1, HMGB1, PABPN1, EIF4A3, RSF1, IFITM3, ANAPC11, BAG3, TRIM37, NFKBIE, CSE1L, BBS4, AIFM1, CCL22, ESR1, TP53, RPSA, CUL5, UBE2D1, DCUN1D1, DCTPP1, PEPD, GSK3B, MMS19, SRC, XPOT, PMS1, KIR2DL4, RNF144A, NBN, KAT5, ELAVL1, EVI2A, MRPL20, SEPHS1, CASP1, UBE2U, IL13, ETHE1, APLP2, NAT16, ITGA4, RBBP4, NOD2, UNK, KRTAP4-12, TOPORS, ZEB1, TERF2IP, METTL23, BMX, SEC61A1, SPRR2G, PPP2R5E, ANGPTL4, CXCL8, ASH2L, CCNG1, SLC25A4, SON, MMP2, TOPBP1, MCPH1, HSPA1B, SMARCA1, IKBKE, TNFSF11, PDCD11, COMMD8, AK5, MAPK14, POLR2F, TUFM, HDAC5, PADI2, BLTP1, SPPL2A, PSMA4, ACTC1, COPB2, H3C1, CNKSR2, UBE2D2, CD14, ZBTB9, FLNA, TFAP4, DDAH1, PRMT5, ERH, PPP2R1A, ATF2, BRD4, YY1, RPS16, IVL, HNRNPM, MEN1, ADNP, ING1, IL3, RIPK2, PSMD10, MYOD1, CSMD2, HNF4A, TOP2B, USP42, BID, BNIP3L, SMARCD1, PPIP5K1, EZH2, MBTPS1, NCOA1, IL7R, NACA, RFXANK, PIK3CD, DHX15, PSRC1, MAP3K7, SRRT, NCK1, LYL1, KPNA4, TMSB4X, STAT2, MAGEB18, MKKS, HSPA6, BCL7C, STAT5A, B2M, COPS6, PPP1CA, RIPK1, DEK, KIR2DL3, SMARCC1, FANCI, ONECUT1, IKBKB, MYB, CREB1, XPO1, OS9, UBE2O, E2F1, CAD, IL2, EPAS1, SLC1A5, CTNND2, CSF1R, FOSL2, RNF31, CXCL11, CD40, CSNK1A1, COMMD3, PIN1, TTF2, SUMO1, CPSF2, GHR, KPNA3, CASP12, BCL2A1, HSPA5, MCC, IPO8, S100A9, PCK1, KPNA2, NF1, XRCC6, AGER, PTGS2, HDAC9, U2AF1, PAK5, SUV39H1, SPATA2, MYL12A, ARID1B, PITPNA, SARAF, USP53, HNRNPC, PCDHA4, IRF7, IL23A, REL, HDAC4, HSF4, PFKP, CDH1, RAC2, TERF2, GMNN, MAVS, BBS9, COMMD7, PFDN6, IL12RB1, ABCC2, SPATA2L, CDH2, NLRP1, UBE2S, RAD50, ZMYND8, CTNNA1, TRIM55, PRRG4, GIPC2, HLA-C, LILRB2, BCL6, MRTFA, DDOST, PHF1, CHEK2, HIF1A, ZC3H18, BAG2, CD46, CEBPG, MMP9, RPP14, TNF, PAN2, HEXA, LCK, CDX2, TPR, SIRT2, LTA, PAEP, CDKN1A, TRAF5, CEPT1, WAS, SF1, PPP2R2B, KLF5, DNAJA3, DUOX2, SMAD5, ZNRD2, CHD7, SP1, NREP, SEL1L, ARHGAP17, STAT4, IL2RB, LILRB1, MAPK3, CCL2, PDLIM7, ALDH2, RPA1, COMMD2, PUF60, CTNND1, PSMB7, DDB1, OGA, DSP, CR1, UBB, AKR1B1, DDX5, CFTR, IL17RA, ABL1, SURF4, ACTL6A, TRAF3IP2, SRSF5, IL4, TCF3, CDKN2A, EIF3A, IL13RA1, YAP1, IL27, ITGB3BP, DDX21, NCSTN, TUBA3D, PHF10, NCOR2, H3C14, NOP56, CD247, RIGI, MDFI, SERPINA3, SMARCD3, IGF1R, PKN1, EIF3F, SMARCA5, SFPQ, CTNNB1, UBQLN1, MAGOH, BTRC, TXN, CPLX1, MAPK1, LCN2, YWHAQ, TNFAIP3, NFKBIZ, RCN2, SMARCA2, SSRP1, COPB1, SPAG9, DPF3, H4C6, HNRNPF, PDPK1, CDIPT, NDUFA13, SRF, FOXP3, ACIN1, DVL1, YBX1, VCP, IL13RA2, ANXA4, PIK3R1, ELF1, EEF1A2, IFIT1, MLH1, TNIP2, RANBP3, CRK, CSF2, PML, POU2F1, SIN3A, GCN1, CLIP3, KIR3DL1, SKP2, CARD14, EP300, RARG, PMS2, MED17, NLRP3, NDUFB7, BBS2, MON2, ISG20, SRSF3, IL4R, IL1B, MYOG, RPS14, CFLAR, COMMD9, ATP1A1, TRAF2, IFNL1, JUP, GALNT2, MARK4, ELF3, MCM6, MYL6, CDK9, MYLK2, ADH6, ZNF326, PDGFRB, THOC3, CAPZB, ATXN1, HGS, BAZ1B, ILK, DCLRE1C, CAPZA2, SLC2A4, FTO, TRIM27, G3BP1, XRCC2, SNIP1, SIN3B, NTRK1, ERBIN, JAKMIP1, HNRNPR, NFATC3, GTF3C1, TPBG, BARD1, IQCB1, MSH2, SLC16A4, DST, GSTM4, CCL5, EGR3, DDRGK1, FANCA, KRT18, CDK19, HMGA2, MAP3K8, WFDC1, LIN7C, PTN, STAT1, RUVBL1, PLEKHM1, GBF1, BCCIP, HSPA9, ITCH, NFATC1, DKC1, RPS18, SLC25A11, ATP5F1A, FOXK2, SELE, IFITM1, SMURF1, PLCG1, CD8A, SIRT3, TAF9, MYOCD, GH1, RAD18, DGKD, EZR, CD2BP2, SLC16A1, SSBP4, SRSF1, CYLD, TNFAIP2, AURKB, TUBB, TRAF3, RECQL5, RINT1, CREM, LRRK2, OPTN, SHC1, SETD7, CUL3, SP3, MEPCE, SSR4, DPF1, FBXW11, WDR77, PLS3, IMMT, CBL, USP11, RAC1, TP53BP1, GIT2, BCL7A, ATP5PF, AHR, MED31, IKZF1, TBX5, JUND, ILF3, NR4A1, RAB40B, FYN, TRAF6, UIMC1, UBE2Q2, FN1, IL2RA, SUMO2, BABAM1, UBE2V2, APP, TLE1, RUNX3, NR3C1, MYD88, SELPLG, CMIP, CSTA, TOR1A, ETS2, HSPA1A, S100A8, TCF7, CDC42, DGKA, IL36RN, NSD2, NOTCH1, CASP4, NPEPPS, HSPA4, PARP11, UBE2K, PAPSS1, SMARCB1, CRP, CYP24A1, REST, KIR2DL1, RUNX1, KPNB1, HSP90AA1, USF2, ARHGEF12, ACTA1, COMMD6, STAT6, CD3E, TNRC6B, SPATA4, BBS1, PLK1, PCLAF, CBFB, RBM14, PPME1, SLC25A5, CDC25A, RBM48, RBL2, ZAP70, ZFP36, TRAIP, KLF4, SART1, ILF2, NDRG1, PADI1, SMARCAD1, MIB1, CXCR4, UBE2W, SIRT7, IGSF21, CDK2, IL6, STRN4, RARA, CDH8, MDC1, CAMK2A, RCOR1, STK11, TERF1, BLM, POU2F2, CCL20, DBT, ZNF512B, SOCS3, RB1, GADD45A, AP1S3, NOP10, RIF1, VAV1, MATR3, SPTAN1, FOXN2, OLFM4, ETS1, MMP1, FOSL1, NUAK1, TRIP13, TAP1, U2AF2, NUBP2, ARRB2, IRF9, VHL, BAG1, MYH10, SS18L1, RELB, PRPF8, TCAP, CARD9, HEATR6, RNF150, CKB, IL21R, VTN, TUBA1A, SLC25A3, SMAD3, TNFRSF13C, UCHL5, BCL10, CFI, ACD, GDF9, CD2AP, TAP2, HDAC1, CCL19, UBE2Z, RAD21, IL12B, CASP14, COMMD1, MYC, IRF2, NFKB2, PELP1, DSTN, NCOA6, ERBB2, SKIL, IL21, POTEI, PPL, NCF2, RIPK3, MPG, SMARCE1, EGFR, MSMO1, USF1, CDK8, ATM, SMCP, MED6, SP110, NFATC2, TAX1BP1, PPP4C, NUCKS1, TKFC, ZMIZ2, JUN, PPARD, PPARG, RBFOX1, SRGAP3, TCF7L2, COIL, TAL1, H2AX, TUBB2B, CDK2AP2, CUL4B, DMWD, PCBD1, PAX6, TRIM33, PAFAH1B3, SUGT1, SIRT1, HSP90B1, VPS4A, RPS27L, LAGE3, IFNB1, H2BC21, TOP1, CCL11, COMMD10, ARRB1, ACTN4, DLG4, TRIM52, PRKCD, ICAM1, LRR1, GRB2, IL23R, UBE2E3, CXCL10, PAXIP1, ZNG1B, PFDN4, PTPN22, CTSA, IL12A, USP1, CAMK2D, POLR2A, PDE8A, KIR3DL3, PRKAG1, XRCC5, NFKBIB, KAT2A, JUNB, RPS27, MRE11, SMURF2, PHGDH, TNFRSF14, TLE3, TLR9, LRRC7, IL2RG, PCNA, SLC25A1, TRADD, COMMD5, ATAD3A, HSF1, TRIM28, BBS7, RNF114, TNFRSF1B, CRTAM, NUDCD2, CCAR2, USP13, ATF7, NFE2L2, RRM2B, EPB41L3, HNRNPU, CAND1, KIAA0513, IRF4, IKBKG, SERPINB3, FANCD2, BTBD2, TNFRSF4, MYEF2, DNAJA1, CNDP2, NEUROG2, TSC22D3, UBE2L6, ZNF677, MAPK10, BLNK, SUPT16H, ATF3, KAZN, CDH3, HDAC2, LDHB, SMARCC2, BCR, BATF2, NCOR1, RBBP8, TUBB6, PPIL2, FBXO6, CHD4, TDP2, IRF8, SRSF11, DCLRE1B, VCAM1, PSMD11, HDAC3, ZNF420, TUBB4A, BRCA1, NR4A2, KCTD12, FOS, CPNE6, SAP18, COPS5, KRAS, TNIP3, UEVLD, ARHGEF7, CUL2, TFCP2

Column: DataSheet1.xlsx-Table_S3-Table_S3_Complete_list_of_the_1575_autosomal_PSORS-Interacting_genes
Genes (1566): NOD2, ENTR1, PIAS2, IL13, BARD1, ULK1, BRWD1, BTRC, SLC25A11, GIPC2, USP1, MSMO1, APLP2, ERH, MEPCE, IKBKE, MIB2, BBS4, SPAG9, MMP1, PCNA, CDC23, CFAP53, NCSTN, DDX21, STUB1, HSPA1B, STK32A, CSNK1D, BIRC3, DNAJA1, MAML1, ADNP, CALR, ADIPOQ, SLC25A1, FAM209A, ACTA1, CSNK2A1, CXCL11, TAF10, C1QBP, IL12RB1, MARF1, DBT, GTF2H1, SKIL, PUF60, DEK, BBS9, CCDC125, IL17RA, PRPF31, CHUK, ATF7, ERBB2, ADAMTSL4, KHSRP, SOX2, HNRNPU, KRTAP4-1, TRAF3IP2, CABIN1, DDB2, NR1H2, ACD, LCE1B, ALPP, ARID5A, TRADD, ANKRD17, DCLRE1B, TMEM14B, FIS1, CARD9, SERPINB9, PARP11, PTPN22, KIAA0513, EIF3L, CPNE6, KRTAP5-11, PDPK1, NME7, CDK9, C11orf58, RANBP3, GABARAPL2, NUDC, TAGLN, FOSL2, DDRGK1, TPM3, ABL1, ZC3H18, CEP192, U2AF1, CUL1, RIPK3, MAGOHB, ELF3, CLU, TBC1D22B, CXCR4, CFI, ZMYND8, ZNF420, DISC1, KIF1B, NFATC1, ATP6V1H, SIAH1, HDAC9, CHFR, CDIP1, ZBTB25, IL3, SELE, KRTAP10-9, DCAF7, UBE2D4, RFC1, WWC1, TP53BP2, EGR3, IGF1R, ITGA4, MDC1, TCAP, COMMD2, XPNPEP3, CTXN3, APBB2, VPS33B, SMURF2, CYSRT1, SAP18, TNFSF11, MRE11, TWIST1, KRT8, PSMA1, TXLNA, TACSTD2, CCL22, RAD17, FAM168A, NFKBIE, CHRM3, SPTBN1, OPTN, UBL4B, ZMYM5, DCHS2, LCE5A, CD40, SMARCA2, PLSCR2, CFTR, TRAF2, H3C8, OTX1, LCE3C, TFAP2A, CCN3, RELB, SLC39A7, ELF1, SLC1A3, TCEANC2, PLA2G10, MAP3K1, RPP14, KIR2DL4, PADI2, ESR1, CSNK1A1L, TRAIP, ZNF471, MYLK2, RABAC1, PTPA, BCL6, GEMIN2, TPR, BRMS1, MSH2, ANXA3, IGSF21, KRTAP2-4, SPG21, TUBB4A, CCND1, RECQL5, TRIM8, FOSL1, CAPNS1, EIF4A3, TRIM54, ELAVL1, RCOR1, TFCP2, BIRC2, LCE2A, COPB1, MCM9, ZNG1B, ILF3, NFKBIZ, ANGPTL4, ZBTB9, IFITM1, KRTAP9-4, TRAF3, HDAC4, TOP1, LUC7L3, CYP21A2, FERMT2, CNOT12, KRTAP5-9, KRT1, COMMD9, BCL3, BSG, STK11, CLIC3, RRM2B, PLK1, FBXO7, UCHL5, PRNP, DCTN1, SP3, WBP11, SEC61A1, NTAQ1, GDF9, ILK, UBE2I, RPL13A, CCL11, SOCS3, CDIPT, CR1, PCM1, TP53BP1, TPM1, MCM10, SERPINA3, PTGS2, MTNR1B, FBXO22, DENND2D, AKT1, XRCC5, TXN, BLNK, HAP1, RETREG1, SARAF, IRF9, FUS, DUOX2, KRTAP10-11, CDK8, UNC5CL, CDK2AP2, HSPA6, KRTAP4-12, MYO6, KRTAP2-3, ZBED8, MARK4, GANAB, MAPK6, BBS1, NR4A2, SS18, CBFB, MAP1LC3C, TUBB2B, MPG, CAPZA2, RGS20, USF1, GH1, ERBIN, SRSF11, FTO, TRIM28, RNF144A, CCDC112, CATSPER1, USP20, IVL, DYNLL2, CFH, SPRED2, E2F4, ADH6, H3-4, ATF2, SKAP2, TRIP4, IFNLR1, ITGB3BP, ICAM1, CKB, POU2F1, VKORC1, HSP90AA1, MAVS, KLHL38, OTULIN, ATF3, CCL2, MPHOSPH6, PLEKHG4, NECTIN2, NFKB2, PHF10, MDM2, BCR, UBE2V1, CNOT4, ETS2, KRTAP10-7, KIR2DL1, MYOCD, SPATA1, SPTAN1, KLF1, RBBP8, PALS2, HOOK1, HDAC2, TLE3, TRIM50, RING1, PPP1CA, PPIL2, C14orf119, SUMO1, PTEN, TLR9, UBE2Q2, MCM3, PARP2, CTSA, HSPB8, PMS1, TTC19, YWHAQ, WDR5, MAPK14, SMPD3, FANCA, SNIP1, CAPZA1, RNF4, TRIM47, PTPN6, COMMD4, YY1, CD53, BRD2, MKKS, UBE2W, LZTS2, UBL5, SSBP3, HSPA4, VIM, DNAJC30, NDUFA13, SYVN1, KRAS, OAS2, HJV, TUBA1A, SPRY2, XAF1, HNRNPR, CIDEB, PSMD6, RAC1, FZR1, GADD45A, RPL23, ACTC1, VPS4A, SURF4, ZHX2, CNOT11, TWF2, KRTAP9-8, CYP4F22, TMEM65, H3C4, BLTP1, HSPA1A, PSMD11, MAPK3, ZNF648, WDHD1, GID8, HNRNPF, RHPN2, KRT40, LELP1, S100A9, PHGDH, UBC, PFDN4, ZKSCAN4, TSLP, ERCC6, KAT5, LIN7C, HPCA, UBE2E1, DDX1, MYH9, PPARG, IL2RB, PDLIM7, LCE1D, KRTAP1-5, ACTG1, ATP5F1A, PAX6, KRTAP10-3, GSC2, KIR3DL1, IRF7, ACAP1, PIK3CD, LORICRIN, CHEK1, EFEMP1, SPI1, RARG, STAT5A, USP4, RNF139, NOP56, RBL1, CHEK2, TCEA2, KAT2A, FOXN2, CNOT2, HSPA8, MAPK10, PI3, CATSPERT, LTA4H, ZNF655, MAD2L1, SULT1E1, BAG2, MED17, LYL1, EFEMP2, SARS1, IPO7, AHCY, C1orf94, FOS, RPL5, DCTPP1, CCDC57, G3BP2, PRDM6, NR2C1, NEO1, ZNF835, TRIP13, TRPA1, LENG8, HMGA2, ARID1A, BTBD2, MVD, USP53, ACIN1, TMEM86B, CBX1, CDC42, REL, TOR1A, MRPL20, PDHA2, RXRA, C8orf33, CEBPA, VWC2, UBE2Z, RUNX1, NUAK1, CAD, MAGOH, WDR77, INTS4, METTL23, GBF1, CDH1, TRIM41, PLAAT4, IL16, CXCL8, MAPK1, PRMT5, MED6, XPO1, COMMD1, HGS, PRDX5, KIFC3, G3BP1, TERT, CEPT1, XRCC2, MAP3K7, RNF114, STRA6, KRT34, SMARCC2, IL1B, NREP, SRGAP3, RPA1, TBK1, PAPSS1, SMAD3, COMMD6, PTPRZ1, TCF4, BRD4, LMO2, THRAP3, SERPINB3, IL2, PTPMT1, OAZ3, SLC16A3, NCOA6, PCSK5, VTN, GOLT1A, NHERF1, SMCP, KHDRBS1, F2RL1, TRPM4, EEF2, KRTAP10-1, SSRP1, TNS4, KRTAP19-3, USF2, DHX15, SSNA1, CALM2, PSMB1, PLCG1, ADRB2, NXF1, EIF3A, VCAM1, SMAD7, FOXK2, BRD7, ANXA4, RAD50, KRTAP3-2, MYH10, SMARCC1, NEFL, CFAP161, PRRG4, SUMO2, PELI1, TP53, TNPO2, VDR, MXD3, JUND, TGFB1, TPBG, POTEI, BRIP1, YAP1, NLRP1, H3-3A, MMS19, CSMD2, DST, KRTAP19-7, IL36RN, NR4A1, SON, TCF7L2, COPS5, STING1, ZMAT2, MDFI, PSMA6, PKN1, DNMT3L, CPLX1, CANX, UGGT1, DLG4, RGS17, BABAM1, KIR3DL3, ODF1, SHTN1, KRTAP5-3, IL21, IMPDH2, GHR, AGR2, CCL5, HLA-B, NLRP3, PAXIP1, IKZF3, CAPZB, EVPL, TNFRSF14, SLC16A1, SIRPA, MDM4, AZIN2, BAG3, AURKA, CEP131, PRMT1, BBS7, CIB1, RIGI, BECN1, DPF2, PIBF1, NOP10, GALNT2, FBXO25, FLG, DPF3, TOP2A, ZNF207, SH2B2, IL12B, PHF1, PGLYRP3, DDIT3, CTNND2, PHB1, USP2, NOD1, NUBP2, CD209, KRT31, COIL, HEXA, TFAP4, TXN2, H2AX, FANCD2, CD33, TRA2B, RPS27, APP, YIF1A, EHHADH, MCPH1, JUNB, RECQL4, ANXA2, GRB14, PNKP, PSMB7, TNIP2, IL4, PMS2, ATXN10, SLC1A5, CEBPG, NPM1, CHD4, LRRK2, HSPA5, MT1B, SMARCD2, CLK1, TRIP6, BCCIP, CXCL10, EGLN1, RFXANK, ABHD17A, IFI16, SPRR3, CD8A, NCK1, PLK4, EZR, PBX2, RELA, TACC3, WFDC1, SLC15A4, CDC25A, EPB41L3, CAMK2A, PDE8A, CDK1, IL12A, SQSTM1, CALM3, SUGT1, MYD88, KRTAP3-3, CFLAR, TUBB6, PSME3, MBD3, LCK, EGLN2, CDH13, SART1, CCL20, HIF1AN, IQCB1, CSNK1E, IL4R, UBE2H, SPRY1, COMMD5, CDC37, NFATC3, UBE2V2, H3C1, DNAJA3, HNRNPC, H3C2, CAND1, CARM1, KLF5, TPTEP2-CSNK1E, NFKBIA, RAB40B, IRF1, ATXN1, CDK19, VWC2L, OPRM1, SHC3, NLRC4, KPNA2, MMP2, TRIM63, PELP1, LDHB, POU6F1, DGKD, CPSF2, NUDCD2, SP1, SPATA2L, TMEM11, SMARCAD1, CDH3, SMAD1, PABPN1, CCDC102B, EMC2, TERF2, GRN, RPS18, SSBP2, RBM39, ETHE1, NUFIP2, AK5, KPNA3, DAPK1, PLD3, EP300, PPP2R5E, NUTF2, KRTAP12-4, PFDN6, SLC2A4, POU2F2, TOPBP1, CNDP2, NEUROD1, COMMD3-BMI1, BRD9, GIT2, IFT54, FN1, TDP2, SLC12A8, RNF38, KIR2DL3, TRAF7, PSMB4, HSP90AB1, SPATA4, FXR1, TNIP1, MAPKAP1, ANAPC11, IRF2, BCL10, TERF1, AIRIM, RAD18, HSF4, IPO8, VOPP1, ZNF677, UBN1, KRTAP12-3, DVL1, MAD1L1, LY96, CSK, HNRNPD, MMP9, MTNR1A, IKBIP, NFATC2, TUBA3C, MSH6, CSE1L, BATF2, LCE4A, PLAC8, INTS15, ELOA, CREB1, HSPA9, MBTPS1, CASP4, ZMIZ2, RPS14, PIN1, PDCD11, PRR16, PCBP1, MPO, TRIM52, SEPHS1, ACAT1, HLA-A, AP1M1, SMARCD1, PIK3R1, CEBPB, CRK, PTPN1, RPS16, IKBKB, PRPF8, KRTAP1-1, NCOA3, TIMM50, CNOT6L, PAEP, HIVEP3, CCNG1, NCOR2, GTF3C1, SFPQ, C1orf52, PSMA4, GMNN, NLRP12, BRCA1, UEVLD, SLC25A3, LCE2D, SIRT1, NUDT21, CRMP1, S100B, RIPK1, NEDD4, SKP2, IGFBP6, NCOA1, ITCH, POLR2A, PRKACA, CALM1, PDLIM5, KRTAP6-2, HSPA1L, SSBP4, ZEB1, PCK1, HMOX1, AP1S3, SIRT2, RAD51, GLUL, STAT1, MEN1, SRSF7, PITPNA, MYOG, RBBP4, SPPL2A, RPL38, TAX1BP1, KPNA4, LSM8, ZNF512B, STAT2, PLSCR4, FLI1, ACTN4, E2F6, LILRB2, CUL2, BCL7A, HOXA1, UBE2L3, CEP350, HDDC3, TUBG1, EPAS1, SP110, MACO1, NUCKS1, SHARPIN, OPRL1, LILRB1, RNF126, PTN, CMIP, SIN3A, MOB3C, SRSF3, IL27, PCLAF, MYL12A, FUCA2, UBE2E3, JUN, UGDH, KRTAP12-2, RPS27L, AQP1, KRTAP1-3, RACK1, TNRC6C, TNFRSF9, RBPJ, TCP1, IL34, HMGB1, BICRA, BRICD5, TAB2, RNF123, MCC, PLSCR3, DTX2, CDK2, GSTM3, TNFAIP2, LCE1E, MEOX2, TAPBP, UIMC1, IRF3, EWSR1, SOX4, CTPS1, SCYL1, RB1, IRGM, MAP1LC3A, DGKA, CDYL, CBL, KRTAP4-11, NIFK, ZNF326, KRTAP6-1, JUP, TP63, TSC1, SPTA1, TNFRSF1B, SPHK1, CD46, XRCC6, GLI1, RNPS1, VASN, CSNK1A1, TRIM46, RNF31, LCE1A, H3C6, RNF213, A2M, LCE3E, KIR2DS4, ARID1B, USP13, CTSD, SERP1, VAV1, DVL3, NACA, YWHAZ, CHD7, GSK3B, RBCK1, CYLD, CRTAM, YBX1, ATP4A, TMEM140, BBS2, BAZ1B, CREB5, ATF1, MRPL28, CASP1, KRTAP10-8, KRTAP8-1, KCTD12, ATAD3A, KPRP, DZIP3, H3C11, SMARCE1, KLF4, BANP, PML, TUFM, HMGA1, CCNE1, ACTB, CCL19, TSG101, DPPA4, NR2E1, ARHGEF12, PPP2R1A, NFRKB, BCL7C, KRTAP3-1, KDM1A, CTNND1, SRF, MAD2L1BP, CREM, CDX2, ALPI, LZTS1, XPOT, SPRR2G, GUCD1, VCP, ACKR3, SLC16A4, NAT16, INCA1, REST, BRCA2, PPARD, HIRA, GFAP, COMMD3, HSP90B1, CASP8, AURKB, RUVBL2, COMMD10, ARRB2, TNRC6B, H2BC21, UBE2L6, HDAC1, MYL6, STRN4, PPIP5K1, USP42, TRIM27, SHC1, NDRG1, SRSF1, UBE2D1, AP3M1, PHB2, HNRNPM, CUL4A, CBX5, CD47, DOCK7, KRTAP4-4, TCF3, BMP2, KRTAP19-5, DAZAP2, TRAF1, JAKMIP1, CASP14, ZNHIT1, PSTPIP1, IFNGR1, GABARAPL1, PRKAG1, ALDH2, DDX46, COPS6, FAM161A, TNIP3, LTA, PCDHA4, CARD8, GNG13, AQP6, RBFOX1, PTPDC1, RARA, RUVBL1, PSMA5, HSF1, DDX5, TMEM242, SMURF1, ARRB1, VHL, MED31, CDKN1A, SNUPN, TOPORS, ALB, MYB, SLC25A4, TNFRSF13C, UBB, RAD21, TTF2, TRIM33, HSD17B14, UBE2U, TAF15, MAP1LC3B, ATP2A1, BYSL, PPP4C, HTT, SIN3B, OIT3, UBE2O, TULP3, PPARGC1A, GOLGA2, UNK, ADAM17, MON2, ANKHD1, HMMR, CD3E, BCL11B, SLC15A3, PPP2R2B, ILF2, KRTAP10-10, DSP, PPP2R1B, MYCN, ING1, KPNB1, TRIM42, ZAP70, CD2BP2, FBXW11, RNASE1, RAC2, LMNB1, SDC4, ISG20, BID, EGR1, SUFU, KRTAP5-4, BDNF, STK16, OS9, CD14, RSF1, ATF6B, TUBB, IMMT, TANK, SRPK2, KAZN, NFE2L2, WTAP, WASHC2C, HEATR6, POLR2F, EZH2, PRKN, SUPT16H, CDH8, SEL1L, RNF169, LGALS3, TAF9, SRSF5, EPPK1, H3C10, SMAD5, TAP1, GPANK1, ATF4, CAMK2D, CSTA, GOT2, SPATA2, CEP72, KRTAP12-1, CYP24A1, RANBP9, TEAD4, CACNA1C, NEUROG2, C3, TM7SF2, DCUN1D1, EGFR, CALCOCO2, CDH2, RPS3, INVS, RALBP1, CHIC2, SRSF10, MYC, ST7, MAPRE1, NDUFB7, LCE3A, KRTAP17-1, MAP3K8, CBR1, COMMD8, ASH2L, CD44, TLE1, GPR37, LRR1, PDGFRB, DUT, WFS1, RASSF1, PARP1, ASPH, RPS6KA5, GNAL, NOX4, STX3, UBE2E2, SMARCB1, TPM4, CD2AP, ACTL6A, MTPN, LDHA, RGS14, CEACAM3, U2AF2, TNFRSF1A, HMGB2, SYT6, SETD7, MT1M, ANKRD46, CHRD, POU4F2, NFKB1, DDOST, ADD1, SELENOF, IFIT1, HNF4A, KRTAP5-7, GOLGB1, OGA, PAN2, CRP, GRB2, MLH1, YWHAG, ETS1, MLKL, PLEKHM1, MAD2L2, NTRK1, NGFR, FANCI, TBX5, CAV1, FBLN1, IL17A, LCE3D, UBQLN1, ONECUT1, DCTN2, SRRT, CLIP3, TNFRSF4, RNF8, CENPV, TYRO3, PPL, KRTAP9-2, CLP1, CSF1R, S100A10, CCDC150, TGM1, IL2RA, MALT1, TNFAIP3, STAT3, CIITA, EFNA3, JAK2, NDC80, ATG5, TAL1, BAG1, AHR, HIF1A, C1D, TERF2IP, MMP14, IFNB1, SYK, RNF150, CCL13, MIB1, CREBBP, PPP1R27, CHMP4B, RNF11, CARD14, KRTAP11-1, TNF, PSMC5, TCF7, HNRNPA1, INTS3, TAP2, MCM8, RIPK2, KRT18, EEF1A2, RBL2, BCL7B, TRIM37, EFHC1, DYNLL1, UBE2K, STAT6, LMNA, AGER, UBE2D2, SMARCD3, PCBD1, SMARCA4, CLVS2, IL23A, LRRC7, CRBN, OLFM4, MYEF2, AAMP, SMARCA5, TRIM29, RNF7, CD247, MCRS1, HSPB1, IL21R, SELPLG, HAX1, IRF4, LENG1, CNOT7, SIRT3, HOMER3, CDKN2A, DCLRE1C, BCL2A1, MYOD1, UBE2S, MRTFA, ARHGAP17, C10orf67, MAPK8IP2, TUBA3D, GMPS, CSF2, SETDB1, LCE1C, ECSIT, LCE2B, EED, DPF1, IRF8, C3orf52, ATM, RCN2, TRIM55, IKZF1, IL7R, STAT4, ATP1A1, NTN4, SS18L1, SF1, IFITM3, THOC3, IL6, BTBD8, LCE2C, EIF3F, H3C12, PRKDC, PFKP, PPP1R13L, HDAC3, CBX3, GSTM4, TNFSF9, KPNA1, ATP2A2, DDAH1, PIK3C3, HDAC5, KRTAP4-5, FBXW7, NFKBIB, USP7, NCF2, CRCT1, UBQLN4, RBM14, RPS8, E2F1, HLA-C, POT1, RBM48, PLSCR1, GATA3, XPO5, CTCF, TMBIM6, SRC, LYZ, DDIT4L, KRTAP5-6, CBLB, KRTAP9-3, CTNNA1, FBXO6, DMWD, PAX7, PBX1, NBN, B2M, LITAF, ERG28, PPIA, MORF4L1, LCE1F, RIF1, NPEPPS, NLRP2, IL23R, NR3C1, ANKRD11, GCN1, GTF2B, BBS12, AKR1B1, BLM, TNRC6A, ATG16L1, TRAF4, CCDC121, SLC16A13, COPB2, PEPD, ZFP36, MAP3K3, DDB1, ARHGEF7, ABCC2, CLTC, TRAF6, ARID2, TOP2B, FHL3, CDC20, NOTCH1, RPSA, PPME1, PPP1R12C, PSRC1, RUNX3, CUL5, KRTAP4-2, MCM6, KRTAP5-2, IRAK4, GAPDH, SMAD2, NF1, PBRM1, FAM221B, LCN2, PAFAH1B3, H3C3, NCOR1, CCT5, RINT1, CTNNB1, BBS10, ATP5PF, CUL3, S100A8, DSTN, PADI1, CHMP5, BNIP3L, FYN, SIRT6, HTN3, KRT15, BAG5, TRAF5, SIRT7, PRKCA, UBE2D3, TRA2A, LMO3, PRKCD, CHRM5
